Source: Rummagene, which extracts columns of genes from supplementary tables. Genes are given as human symbols even where the study used another organism, and not in the table's order.

Genes (11): SORT1 FGF23 PCSK9 SPP1 HRC VWF STIM1 DSPP IBSP MEPE DMP1
Column: DataSheet1.docx-0-Substrate
Caption: Click here for additional data file

Paper: PMC8721277
